Paper: PMC5023465
Source: Rummagene, which extracts columns of genes from supplementary tables. Genes are given as human symbols even where the study used another organism, and not in the table's order.

Column: v1.xml-Table_1-Gene_name
Genes (48): MORC3 POLR3A PLA2R1 RO60 SRP54 EXOSC10 SNRPD3 SEPSECS TRIM33 IFNG LRP4 CSF2 SSB FTCD DLAT GAD2 HMGCR THSD7A SNRNP70 TSHR DSG1 DSG3 ATP4A CHRNA1 FBL MPO PTPRN PADI4 PTPRN2 TG TPO TRIM21 AQP4 INS TOP1 TGM2 SLC30A8 EXOSC9 CHD3 IFIH1 HARS1 SNRPA TGM3 CHD4 TARS1 ATP4B MUSK COL4A3
